Paper: PMC11304706
Source: Rummagene, which extracts columns of genes from supplementary tables. Genes are given as human symbols even where the study used another organism, and not in the table's order.

Column: 12879_2024_9689_MOESM1_ESM.xlsx-Table_S2-Table_S2_Mendelian_randomization_analysis_of_circulating_cis-pQTL_cytokine_levels_on_the_risk_of_sepsis
Genes (17): CCL2, CCL27, CCL5, CCL7, CSF1, CXCL1, CXCL10, CXCL9, HGF, IL18, IL1RN, IL6, IL7, KITLG, MIF, TNFSF10, VEGFA
